Gene lists read by software from the paper's tables and supplementary files (Rummagene). Names were converted to human gene symbols, whatever the organism studied; row order is not kept.

Genes (12): AHR ARID1A CDKN2A ERBB2 FGFR3 KDM6A KMT2D PIK3CA RB1 SOX4 TERT TP53
Column: 41598_2022_14256_MOESM5_ESM.xlsx-Driver_genes-Unnamed_1
Caption: mutations, although the significance is impacted by low sample numbers (FGFR3: Odds ratio = 0.2**4**)  Supplementary Information 5

Paper: PMC9203531
